Gene lists read by software from the paper's tables and supplementary files (Rummagene). Names were converted to human gene symbols, whatever the organism studied; row order is not kept.

Genes (15): PRMT1 POU6F1 VSNL1 PEA15 PER1 CBLN3 HPCAL4 STAU2 P2RX4 MAPRE2 NEURL1B TSPYL4 GABARAPL1 ATP1A2 NEFH
Column: 41598_2022_7787_MOESM6_ESM.xlsx-Sheet1-Comparative_analysis_of_the_daily_brain_transcriptomes_of_Asian_particolored_bat
Caption: those genes, including the sequences of their primer pairs are listed in Supplementary Table **S6**  Supplementary Information 6

Paper: PMC8907190
